Gene lists read by software from the paper's tables and supplementary files (Rummagene). Names were converted to human gene symbols, whatever the organism studied; row order is not kept.

Genes (9): PDCD1LG2 TNFRSF18 BTLA IDO1 CD274 CD27 TNFRSF14 CD28 CD80
Column: DataSheet_1.docx-0-Analyte
Caption: A schematic design of this study is illustrated in **Figure S1**  Click here for additional data file

Genes (11): PDCD1LG2 CD80 TNFRSF14 TNFRSF18 BTLA CD27 CD274 CTLA4 IDO1 TNFRSF9 CD28
Column: fimmu-14-1189161.nxml--Markers
Caption: The distributions of 14 soluble immune checkpoint-related proteins (median and Q1-Q3) were listed in **Table 2**  Plasma levels of soluble immune checkpoint-related proteins in cases and controlsMedian (IQR) pg/mlBTLACD27CD28CD80CD137CTLA-4HVEM aGITRIDOLAG-3PD-1PD-L1 aPD-L2TIM-3

Paper: PMC10225568
